Paper: PMC12766226
Source: Rummagene, which extracts columns of genes from supplementary tables. Genes are given as human symbols even where the study used another organism, and not in the table's order.

Column: main.nxml-Table_2-Name
Genes (14): SRF, REST, HSF1, OTX2, FOXO1, STAT6, EBF1, SMAD3, SMAD4, YY1, PPARG, ATF3, ATF2, CTCF
